Paper: PMC7807878
Source: Rummagene, which extracts columns of genes from supplementary tables. Genes are given as human symbols even where the study used another organism, and not in the table's order.

Column: 12885_2020_7761_MOESM7_ESM.docx-0-Gene
Caption: Lipofectamine™ 3000 (Invitrogen, Thermo Fisher Scientific) was used to transfect the blank pCDNA™3.**1**  Additional file 7: Table S1. Primers for real time RT-PCR
Genes (8): GAPDH, ITGA5, ITGA6, ITGAV, ITGB1, ITGB3, ITGB4, ITGB5
